Source: Rummagene, which extracts columns of genes from supplementary tables. Genes are given as human symbols even where the study used another organism, and not in the table's order.

Genes (5): CYBB, ENDOD1, KLF1, SPTBN2, UGGT1
Column: 41467_2025_60676_MOESM3_ESM.xlsx-HD_HSC-HD_MPP_EdgeR_0_05-HD_HSC-HD_MPP_EdgeR_0_05

Genes (17): ADGRL4, AFF2, ALOX5AP, BTNL9, CCDC39, CDH5, DNASE1L3, FABP4, IL7R, KDR, KLF1, LAMA4, NRP1, PALMD, SASH1, STAB2, STC1
Column: 41467_2025_60676_MOESM3_ESM.xlsx-Bthal_HSC-Bthal_MPP_EdgeR_0_05-Bthal_HSC-Bthal_MPP_EdgeR_0_05

Genes (15): ABCC4, ACSM3, APOL3, CD38, CRISPLD1, CYBB, DDI2, ENDOD1, FZD3, KLF1, MARS2, MINPP1, PACC1, SPTBN2, UGGT1
Column: 41467_2025_60676_MOESM3_ESM.xlsx-HD_HSC-HD_MPP_DESeq2_0_05-HD_HSC-HD_MPP_DESeq2_0_05

Genes (99): ADIPOR1, APOL4, ARID5A, ARL8A, ATG4D, ATM, ATXN1L, BBC3, BEX1, BRPF1, BTBD8, BTN3A3, C6orf141, CAVIN2, CDKN1A, CKB, CREB5, CXCL8, DCP1A, DDX39A, DENND5A, DLK1, EIF1, ELF4, ENPP5, EREG, ERF, FAM174B, FGFR1, FMNL1, FSCN1, FZR1, GCSAML, GPR132, HECA, HES4, HLA-A, HLA-DQA2, ITGA2, ITGA5, JUP, KCNJ12, KLF13, LRRCC1, MAF, MAFG, MAMDC2, MAP1S, MAP2K6, MAP7D1, METRNL, MIDEAS, MKNK2, MYORG, NCKAP1, NECTIN2, NFYA, NIBAN1, NINJ1, NLRP1, NT5DC2, PCDH9, PDLIM7, PDZRN4, PHLDB2, PLEC, PLEKHM2, RBM38, RELB, RGPD2, RHOF, RNF166, RPGRIP1L, RUSC2, S1PR2, SEMA3C, SGTA, SLC25A25, SLITRK5, SMOX, SOS1, SYVN1, TFE3, TM6SF1, TMBIM1, TNFRSF12A, TRAF3IP3, TRMT1L, TSC22D3, UBAP1, ULK1, UNC5B, USP22, ZDHHC7, ZNF135, ZNF276, ZNF429, ZNF471, ZYX
Column: 41467_2025_60676_MOESM3_ESM.xlsx-DESeq2_0_001-Bthal_HSC_MPPs_vs_HD_HSC_MPP_DESeq2_FDR_0_001

Genes (77): ADIPOR1, APOL4, ATM, BBC3, BEX1, BTN3A3, C6orf141, CAVIN2, CKB, COCH, CREB5, CXCL8, DCP1A, DLK1, DUSP8, EIF1, ELF4, ENPP5, EREG, FAM174B, FGFR1, FMNL1, FSCN1, FZR1, GCSAML, HECA, HES4, HLA-DQA2, ITGA2, ITGA5, JUP, KCNJ12, KLF13, LRRCC1, MAF, MAFG, MAMDC2, MAP1S, MAP7D1, METRNL, MIDEAS, MKNK2, MTUS1, MYORG, NFYA, NIBAN1, NLRP1, NT5DC2, OR14L1, OR2L5, PCDH9, PDLIM7, PDZRN4, PHLDB2, PLEC, PLEKHM2, RBM38, RELB, RGPD2, RHOF, RNF166, SGTA, SLC25A25, SLITRK5, SOS1, STX1A, SYVN1, TFE3, TM6SF1, TMBIM1, TMEM272, TNFRSF12A, UBAP1, UNC5B, XKR3, ZNF135, ZNF276
Column: 41467_2025_60676_MOESM3_ESM.xlsx-EdgeR_0_001-Bthal_HSC_MPPs_vs_HD_HSC_MPP_EdgeR_0_001

Genes (14): AREG, CEBPB, CXCR4, DDIT4, EPSTI1, IFI44L, IFI6, MX1, SIK1, SRGN, TFRC, TSC22D3, XAF1, ZFP36L2
Column: 41467_2025_60676_MOESM7_ESM.xlsx-Mende_cluster_02-MEP2-gene

Genes (95): ADAMTS1, AFDN, ANXA1, AREG, ARRDC3, ATP1B3, BCAN, BIRC3, CAVIN2, CCL3L1, CCNH, CD83, CDADC1, CDKN1A, CEBPB, CHMP1B, CITED2, CXCR4, DDIT4, DDX60, DTX3L, DYNLT5, EEF1B2, EEF1D, EEF2, EIF2AK2, EPSTI1, FCER1A, FKBP5, FOXN2, GADD45A, GLUL, GOLGA8A, GSTM3, HHEX, HLA-DQA2, ID1, ID2, IFI44L, IFI6, IFIT3, IFITM1, IFITM3, IRS2, ISG15, ISG20, KLF9, LY6E, MAFF, MAP3K8, MIS18BP1, MMP2, MRPL1, MT-CO3, MX1, MYADM, MYCN, NFIL3, NFKBIE, OAS1, PDZRN4, PIK3IP1, PIM2, PRKG1, PRXL2C, PTGER4, RCSD1, RFX2, RGS2, RILPL2, RNF212, RPIA, RPS14, RSAD2, SAMSN1, SEC14L1, SIK1, SIRAL2, SLA, SLC2A3, SOCS1, SOCS2, SOD2, SP100, SPRY1, SRGN, STK17B, TSC22D3, TYMP, VPS37B, VSIR, XAF1, ZFP36L2, ZNF134, ZNF487
Column: 41467_2025_60676_MOESM7_ESM.xlsx-Mende_cluster_04-HSC-MPP1-gene

Genes (263): ABCA1, ABT1, ADAMTS1, ADISSP, AK5, ANXA1, AREG, ARHGAP9, ARMCX6, ARRDC2, ARRDC3, ATP1B3, BCAN, BEND7, BRF2, BUD31, C18orf21, C19orf81, C1orf54, C8orf82, CALD1, CAVIN2, CCNH, CCS, CD48, CD53, CD9, CDKN1C, CDKN2D, CEBPB, CHMP1B, CITED2, CLEC14A, CMPK2, CNN3, COIL, CREM, CRIP2, CWC25, CXCR4, CYTIP, DDIT4, DDX60, DMD, DNMBP, DPYSL3, DTX3L, DYNLT5, EEF1D, EIF2AK2, EIF3L, ENPP4, EPSTI1, ETFRF1, FADS1, FAM107B, FAM124B, FBXL12, FBXO30, FKBP5, FLT1, FLT3, FOSL2, FRMD8, GADD45A, GLUL, GOLGA8A, GPATCH2, GPR12, GPR141, GPR27, GRAMD4, GSTM3, GTPBP8, HBEGF, HELZ2, HERC6, HHEX, HLA-DQA2, HOXB2, HPGDS, IAH1, ID2, IFI44, IFI44L, IFI6, IFIT3, IFITM1, IFITM3, IKZF1, IL18R1, IL1B, IL1RAP, IP6K2, IRAK3, IRF1, IRF7, IRS2, ISG15, ISG20, JDP2, KCNK17, KIAA0040, KIF21A, KLF10, KLF2, KLF9, LGALS9B, LMNA, LY6E, LYZ, MAD2L1BP, MAFF, MAK, MAP3K8, MFAP4, MIS18BP1, MMP16, MMP2, MNS1, MOK, MRPS10, MS4A6A, MTRFR, MX1, MXD3, MXRA7, MYADM, MYCBPAP, MYCN, NCBP2AS2, NET1, NFIL3, NINJ1, NME8, NOL11, NR4A1, NR4A2, NR4A3, NRBF2, OAS1, OAS2, OAS3, OR2C3, PARP9, PCDH9, PDE7A, PDLIM1, PDRG1, PDZRN4, PGM2L1, PHLDB2, PIGZ, PIK3IP1, PIM2, PLD4, PLSCR1, PNPT1, PPP1R3B, PRKCH, PRKD3, PRKG1, PROK2, PRSS21, PRXL2C, PTGER4, PTPRD, QPRT, RAE1, RAMAC, RAMP1, RASL11A, RASL11B, RASSF1, RASSF6, RBKS, RCSD1, RFX2, RGS2, RILPL2, RNF212, RNF213, RPS14, RPS6KA3, RPSA2, RSAD2, SAMD9, SAMD9L, SAP30, SDK2, SEC14L1, SH3BP4, SHISA2, SHISA5, SIK1, SLA, SLC26A2, SLC2A3, SLFN5, SMAD7, SMAP2, SOCS1, SOD2, SP110, SPATC1L, SPRY1, SQSTM1, SRGN, ST3GAL1, ST3GAL6, STK17B, STK32C, STX11, SULT1A1, SYTL3, TAGLN2, TCP11L2, TG, TGFB1I1, TMEM11, TMEM98, TMT1A, TNFAIP3, TRAF5, TSC22D1, TSC22D3, TUBA4A, TUBB6, TYMP, UBASH3B, UCHL1, USF1, USP18, VPS37B, VSIR, VWDE, XAF1, YPEL2, YRDC, ZBTB8A, ZDHHC11, ZFP36L2, ZG16B, ZIK1, ZNF35, ZNF408, ZNF430, ZNF443, ZNF467, ZNF487, ZNF510, ZNF624, ZNF627, ZNF671, ZNF738, ZNF776, ZNF816, ZNF83, ZNF836, ZNF844, ZSCAN12, ZSCAN18, ZSCAN2
Column: 41467_2025_60676_MOESM7_ESM.xlsx-Mende_cluster_05-HSC-MPP3-gene

Genes (13): ANXA2, BST2, BTG1, CLSPN, DDIT4, EPSTI1, IFI6, KLF9, MX1, PER1, PROK2, XAF1, ZFP36L2
Column: 41467_2025_60676_MOESM7_ESM.xlsx-Mende_cluster_08-EryP-gene

Genes (49): ANXA1, AREG, BCAN, CCNH, CD69, CEBPB, CXCR4, DDIT4, EEF1D, EIF2AK2, EPSTI1, FKBP5, GADD45A, GSTM3, ID2, IFI44L, IFI6, IFITM3, IRF1, KLF10, KLF9, LY6E, MAFF, MX1, MYCN, NFIL3, NR4A1, OAS2, PIM2, PTGER4, RCSD1, RGS2, RILPL2, RPS14, RSAD2, SEC14L1, SIK1, SLA, SLC2A3, SOCS1, SOD2, SRGN, STK17B, TSC22D1, TSC22D3, TUBA1A, VPS37B, WDR45B, XAF1
Column: 41467_2025_60676_MOESM7_ESM.xlsx-Mende_cluster_10-MPP-to-MEP-gene; 41467_2025_60676_MOESM7_ESM.xlsx-Mende_lineage_primed-MPP-gene

Genes (5): AREG, CXCR4, DDIT4, IFI44L, IFI6
Column: 41467_2025_60676_MOESM7_ESM.xlsx-Mende_cluster_12-MEP1-gene

Genes (306): ABCA1, ABT1, ADAMTS1, ADISSP, AFDN, AHNAK, AK5, ALDH3B1, ANKRD37, ANXA1, AREG, ARMCX6, ARRDC2, ARRDC3, ATP1B3, B9D2, BCAN, BEND7, BRF2, BUD31, C19orf81, C1orf54, C8orf82, CALD1, CAVIN2, CCL3L1, CCL4, CCNH, CD48, CD53, CD83, CD9, CDKN1C, CDKN2D, CEBPB, CFAP251, CH25H, CHMP1B, CIMAP1B, CITED2, CMPK2, CMSS1, COIL, CREM, CRIP2, CRY1, CWC25, CXCR4, CYTIP, DCUN1D3, DDIT4, DDX60, DDX60L, DMD, DNMBP, DPYSL3, DTX3L, DUSP8, DYNLT5, EEF1B2, EEF1D, EEF2, EEIG2, EIF2AK2, EIF3L, ENPP4, EPSTI1, ETFRF1, FADS1, FAM107B, FAM124B, FAM47E, FBXL12, FBXO3, FBXO30, FCER1A, FKBP5, FLT1, FLT3, FOSL2, FOXN2, FRMD4B, FRMD8, GADD45A, GLUL, GOLGA8A, GPATCH2, GPATCH3, GPR12, GPR141, GPR27, GRAMD1B, GRAMD4, GSTM3, GTPBP8, HBEGF, HELZ2, HERC6, HHEX, HLA-DQA2, HMGB3, HOXB2, HPGDS, IAH1, ID2, IFI35, IFI44, IFI44L, IFI6, IFIT3, IFITM1, IFITM3, IKZF1, IL18R1, IL1B, IP6K2, IRF1, IRF7, IRS2, ISG15, ISG20, JDP2, KCNK17, KIAA0040, KIF21A, KLF2, KLF9, LGALS9B, LMNA, LY6E, MAD2L1BP, MAFF, MAK, MALL, MAP3K8, MATCAP2, MBOAT7, MED9, MFAP4, MGAT4A, MIS18BP1, MMP16, MMP2, MMP7, MNDA, MNS1, MOK, MRPS10, MTRFR, MX1, MXD3, MXRA7, MYADM, MYCBPAP, MYCN, MYO1C, MZT2B, NCBP2AS2, NET1, NFIL3, NINJ1, NME8, NOL11, NR4A1, OAS1, OAS2, OAS3, OASL, OR2C3, PARP9, PBX3, PCDH9, PDE7A, PDLIM1, PDRG1, PDZRN4, PGM2L1, PHLDB2, PIGZ, PIK3IP1, PIM2, PLD4, PLP2, PLSCR1, PNPT1, PPP1R3B, PRKCH, PRKD3, PRKG1, PROK2, PRSS21, PRXL2C, PTGER4, PTPRD, QPRT, RAE1, RAMP1, RASL11A, RASL11B, RASSF1, RASSF6, RCSD1, RFX2, RGS2, RILPL2, RIMBP2, RNF212, RNF213, RPGR, RPIA, RPS14, RPS6KA3, RPSA2, RSAD2, S1PR4, SAMD9, SAMD9L, SAMSN1, SAP30, SDK2, SEC14L1, SH3BP4, SHISA2, SHISA5, SIK1, SLA, SLC26A2, SLC2A3, SLC30A3, SLFN5, SMAD7, SMAP2, SOCS1, SOCS2, SOD2, SP100, SP110, SPATC1L, SPRY1, SPTLC3, SQSTM1, SRGN, ST3GAL1, ST3GAL5, ST3GAL6, STARD5, STK17B, STK32C, STX11, SULT1A1, SUMO4, SUSD3, SYTL3, TACO1, TAGLN2, TCP11L2, TESMIN, TG, TGFB1I1, TMEM11, TMEM98, TMT1A, TNFAIP3, TNFSF4, TRAF5, TSC22D1, TSC22D3, TUBA4A, TUBB6, TYMP, UBASH3B, UCHL1, USF1, USP18, VPS37B, VSIR, VWDE, WDR49, WHR1, XAF1, YPEL2, YRDC, ZBTB8A, ZDHHC11, ZFP36L2, ZG16B, ZIK1, ZNF267, ZNF35, ZNF408, ZNF430, ZNF433, ZNF467, ZNF487, ZNF510, ZNF624, ZNF627, ZNF671, ZNF776, ZNF816, ZNF83, ZNF836, ZNF844, ZSCAN12, ZSCAN18, ZSCAN2
Column: 41467_2025_60676_MOESM7_ESM.xlsx-Mende_lineage_HSC-MPP-gene

Genes (16): AREG, CEBPB, CXCR4, DDIT4, EPSTI1, IFI44L, IFI6, LY6E, MX1, MYCN, OAS2, SIK1, SRGN, TSC22D3, XAF1, ZFP36L2
Column: 41467_2025_60676_MOESM7_ESM.xlsx-Mende_lineage_early-MEMBP-gene

Genes (19): AREG, CDH1, DDIT4, GNAI1, IFI44L, IFI6, ISG15, LY6E, MX1, OAS1, PROK2, PRSS21, RNF212, SLA, SLC2A3, TMSB4X, TSC22D3, XAF1, ZFP36L2
Column: 41467_2025_60676_MOESM7_ESM.xlsx-Mende_lineage_late-MEMBP-gene

Genes (66): AREG, BST2, CAVIN2, CCNH, CEBPB, CXCR4, DDIT4, DDX60L, ENPP4, EPSTI1, FKBP5, GPR27, GSTM3, HBEGF, HLA-DQA2, IAH1, IFI27, IFI44, IFI44L, IFI6, IFIT3, IFITM1, IFITM3, IRF1, ISG15, JDP2, LY6E, MAP3K8, MX1, MXRA7, MYADM, NCBP2AS2, OAS1, OAS2, PARP9, PDE4B, PDZRN4, PIK3IP1, PIM2, PNPT1, PROK2, PRSS21, RILPL2, RNF212, RPGR, RPS14, RSAD2, SAMD9L, SAMSN1, SAP30, SIK1, SLA, SLC26A2, SOCS1, SPATC1L, SPRY1, STK32C, SYTL3, TAMALIN, TG, TSC22D3, UBE2L6, USP18, XAF1, ZFP36L2, ZFP57
Column: 41467_2025_60676_MOESM7_ESM.xlsx-Mende_lineage_late-MyP-gene

Genes (8): CXCR4, DDIT4, EREG, IFI6, MAFF, MX1, TNFAIP3, ZFP36L2
Column: 41467_2025_60676_MOESM7_ESM.xlsx-Zeng_cluster_BFU-E-gene

Genes (6): ANXA2, CDH1, DDIT4, EPSTI1, TSC22D3, ZFP36L2
Column: 41467_2025_60676_MOESM7_ESM.xlsx-Zeng_cluster_CFU-E-gene

Genes (19): AREG, BST2, BTG1, CDH1, CXCL2, DDIT4, GPR27, IFI6, KLF9, MAFF, MX1, PER1, RNF212, SLA, SLC2A3, SRGN, TSC22D3, XAF1, ZFP36L2
Column: 41467_2025_60676_MOESM7_ESM.xlsx-Zeng_lineage_Erytroid-gene

Genes (238): ABCA1, ABI3BP, ABT1, ADAMTS1, AFDN, AHNAK, ANXA1, AREG, ARMCX6, ARRDC2, ARRDC3, ATP1B3, BCAN, BIRC3, BUD31, C1orf54, C8orf82, CAVIN2, CCDC42, CCL3L1, CCL4, CCNH, CCS, CD48, CD53, CD83, CD9, CDKN1C, CDKN2D, CEBPB, CHMP1B, CIMAP1B, CITED2, CMPK2, CMSS1, COIL, CRIP2, CRY1, CWC25, CXCR4, CYTIP, DDIT4, DDX60, DNMBP, DTX3L, DYNLT5, EEF1D, EEF2, EEIG2, EIF2AK2, EIF3L, ENPP4, EPSTI1, ETFRF1, ETV3, FAM47E, FBXO30, FCER1A, FKBP5, FLT3, FOXN2, FRMD8, GADD45A, GLUL, GOLGA8A, GPATCH2, GPATCH3, GPR12, GPR141, GPR27, GSTM3, GTPBP8, H1-5, HBEGF, HELZ2, HERC6, HHEX, HLA-DQA2, HOXB2, IAH1, ID1, ID2, IFI35, IFI44, IFI44L, IFI6, IFIT1, IFIT3, IFITM1, IFITM3, IKZF1, IL12A, IL18R1, IL1B, IP6K2, IRF1, IRF7, IRS2, ISG15, ISG20, JDP2, KIAA0040, KIF21A, KLF9, LGALS9B, LMNA, LY6E, MAD2L1BP, MAFF, MAK, MAP3K8, MATCAP2, MED9, METTL2B, MFAP4, MGAT4A, MIS18BP1, MMP2, MNS1, MOK, MX1, MXRA7, MYADM, MYCN, NCBP2AS2, NFIL3, NINJ1, NME8, NR4A1, OAS1, OAS2, OAS3, OR2C3, PARP9, PBX3, PCDH9, PDE7A, PDLIM1, PDRG1, PDZRN4, PGM2L1, PHLDB2, PIK3IP1, PIM2, PNPT1, POLR2J3, PRKCH, PRKG1, PROK2, PRSS21, PRXL2C, PTGER4, RAMAC, RAMP1, RASL11A, RASL11B, RASSF1, RASSF6, RCSD1, RFX2, RGCC, RGS2, RHOU, RILPL2, RNF212, RNF213, RPGR, RPS14, RPS6KA3, RSAD2, SAMD9, SAMD9L, SAMSN1, SAP30, SDK2, SEC14L1, SH3BP4, SHISA2, SHISA5, SIK1, SLA, SLC26A2, SLC2A3, SMAP2, SOCS1, SOCS2, SOD2, SP100, SPATC1L, SPRY1, SPTLC3, SRGN, ST3GAL1, STK17B, STK32C, STX11, SULT1A1, SYTL3, TAGLN2, TCP11L2, TESMIN, TG, TMEM11, TMEM98, TNFAIP3, TNFSF4, TRAF5, TSC22D1, TSC22D3, TUBA4A, TUBB6, TYMP, UBASH3B, UCHL1, USF1, USP18, VPS37B, VSIR, WDR45B, XAF1, YPEL2, YRDC, ZBTB8A, ZDHHC11, ZFP36L2, ZG16B, ZIK1, ZNF267, ZNF408, ZNF430, ZNF433, ZNF487, ZNF671, ZNF816, ZNF83, ZNF836, ZNF844, ZSCAN18
Column: 41467_2025_60676_MOESM7_ESM.xlsx-Zeng_lineage_HSC-gene

Genes (6): AREG, DDIT4, EPSTI1, GSTM3, IFI27, SOCS1
Column: 41467_2025_60676_MOESM7_ESM.xlsx-Zeng_lineage_MDP-gene

Genes (32): ANXA1, AREG, CCNH, CEBPB, CXCR4, DDIT4, EEF1D, EIF2AK2, EPSTI1, GNAI1, GSTM3, ID2, IFI44L, IFI6, IRS2, KLF9, LY6E, MX1, MYADM, MYCN, NFIL3, NR4A1, SIK1, SLA, SLC2A3, SOD2, SRGN, TFRC, TSC22D1, TSC22D3, XAF1, ZFP36L2
Column: 41467_2025_60676_MOESM7_ESM.xlsx-Zeng_lineage_MEP-gene

Genes (94): AHNAK, ANXA1, AREG, ARRDC3, BTG1, CAVIN2, CCL3L1, CCNH, CD48, CDKN2D, CEBPB, CXCR4, DDIT4, DTX3L, DYNLT5, EEF1B2, EEF1D, EIF2AK2, EPSTI1, FKBP5, GADD45A, GLUL, GOLGA8A, GPR27, GSTM3, HERC6, HLA-DQA2, HMGB3, ID2, IFI44, IFI44L, IFI6, IFITM3, IKZF1, IL1B, IRF1, IRF7, IRS2, ISG15, ISG20, KLF10, KLF9, LMNA, LY6E, MAFF, MAP3K8, MIS18BP1, MNS1, MX1, MYADM, MYCN, NFIL3, NLRP3, NR4A1, OAS1, OAS2, PARP9, PCDH9, PDLIM1, PDRG1, PDZRN4, PER1, PIK3IP1, PIM2, PROK2, PRSS21, PRXL2C, PTGER4, RCSD1, RFX2, RGS2, RILPL2, RPS14, RSAD2, SAP30, SEC14L1, SIK1, SLC2A3, SOCS1, SOD2, SPRY1, SRGN, STK17B, SYTL3, TCP11L2, TRAF5, TSC22D1, TSC22D3, TYMP, UCHL1, VPS37B, XAF1, ZFP36L2, ZSCAN18
Column: 41467_2025_60676_MOESM7_ESM.xlsx-Zeng_lineage_MPP-MkEry-gene

Genes (127): ACACB, ANXA1, AREG, ARRDC3, BCAN, BEX1, BRF2, BTG1, CAVIN2, CCNH, CD53, CDKN2D, CEBPB, CIMAP1B, CITED2, CMPK2, CXCR4, CYTIP, DDIT4, DTX3L, DYNLT5, EEF1D, EIF2AK2, ENPP4, EPSTI1, ETFRF1, FAM107B, FKBP5, GADD45A, GLUL, GOLGA8A, GPR183, GPR27, GSTM3, HBEGF, HHEX, HLA-DQA2, ID2, IFI44, IFI44L, IFI6, IFIT3, IFITM1, IFITM3, IKZF1, IL1B, IRAK3, IRF1, IRF7, IRS2, ISG15, ISG20, KLF9, LGALS9B, LMNA, LY6E, MAD2L1BP, MAP3K8, MMP2, MX1, MYCN, MZT2B, NCBP2AS2, NFIL3, NKG7, NR4A1, OAS1, OAS2, PDE7A, PDLIM1, PDRG1, PDZRN4, PIGZ, PIK3IP1, PIM2, PPP1R3B, PRKCH, PROK2, PRSS21, PRXL2C, PTGER4, RAE1, RAMP1, RASSF1, RCSD1, RELB, RFX2, RGS1, RILPL2, RNF212, RPS14, RPSA2, RSAD2, SAMD9, SAMD9L, SAP30, SDK2, SEC14L1, SIK1, SLC26A2, SLC2A3, SLFN5, SMAP2, SOCS1, SPRY1, SRGN, STK17B, SYTL3, TAMALIN, TCP11L2, TMEM98, TRAF5, TSC22D1, TSC22D3, TUBA4A, TYMP, UBASH3B, UBE2L6, UCHL1, USP18, VPS37B, VSIR, VWDE, XAF1, YPEL2, ZFP36L2, ZSCAN18
Column: 41467_2025_60676_MOESM7_ESM.xlsx-Zeng_lineage_MPP-MyLy-gene

Genes (118): ACADSB, ACBD3, ACP6, ADAM8, AKIRIN1, ALDH3A2, APOL4, ARF4, ARL8A, ARRDC2, ATG4C, ATG4D, ATP6V0B, ATP6V1B2, ATXN1L, B4GALT1, BAZ2A, BBS2, BRI3, CDKN1A, CEP290, CIB1, CKB, CRY1, CSNK1D, CTNNAL1, DCP1A, DDA1, DDN, DENND5A, DLST, DYNLL1, EEA1, EHHADH, EIF1, ELF4, ETV3, FBRS, FER, FOXK1, FRA10AC1, FSCN1, GNAS, HAUS2, HECA, HEMK2, ICMT, IFFO2, ITGA4, JMJD6, KCMF1, KLF13, LCAT, LEPR, LRIF1, MAFK, MAP3K3, MAP7D1, MAPKAPK2, MED26, METRNL, MKNK2, MXD4, MYBL2, NFKB2, NFKBIB, NINJ1, NRIP3, NT5DC2, NXF1, PATL1, PDSS2, PHF1, PLEKHM2, PRKD2, R3HDM4, RALGDS, RBM38, RELB, REXO1, RFFL, RIC8B, RIT1, RLF, RNF11, RNF126, RNF166, RNF19B, RPS18, SEC13, SESN2, SETD1A, SH2B3, SIAH2, SLC12A4, SLC25A25, SMCR8, SPHK1, SQSTM1, STX12, STX2, TBC1D4, TFE3, TLE3, TP53INP2, TUBG1, UBR4, ULK1, USP40, ZBTB2, ZBTB43, ZC3H12A, ZDHHC7, ZFP64, ZNF248, ZNF335, ZNF408, ZNF513
Column: 41467_2025_60676_MOESM12_ESM.xlsx-Foglio1-Gene

Paper: PMC12216744
